Paper: PMC9334734
Gene lists read by software from the paper's tables and supplementary files (Rummagene). Names were converted to human gene symbols, whatever the organism studied; row order is not kept.

Column: 12864_2022_Article_8780.nxml--Unnamed_0
Caption: identified. Three putative IL-17 receptors and 15 TNF receptor-like genes also were identified (Table **9**)  Putative cytokine signaling associated genes identified in Aplysia. See Table 1 for table format descriptionNameADAMCRADDFADDGranulinsIL-17IL17RLITAFMIFTNFTNFR
Genes (7): TNF, CRADD, FADD, IL17RA, IL17A, MIF, LITAF
